Paper: PMC4909306
Source: Rummagene, which extracts columns of genes from supplementary tables. Genes are given as human symbols even where the study used another organism, and not in the table's order.

Column: supp_dsw007_dsw007supp_table14.xlsx-Candidate_genes-Unnamed_1
Caption: Supplementary Data
Genes (797): AANAT ABCA1 ACKR3 ACOX1 ACP1 ACSL1 ACSS3 ACTA1 ACVR1 ACVR2A ACVR2B ADAMTS7 ADAMTS9 ADARB1 ADCY3 ADM2 ADPGK AGTR1 AHSA1 AIFM3 AIPL1 AIRE AKIRIN1 AKIRIN2 AKT1 AKT2 AKT3 ALK ALKBH8 AMBP AMH AMHR2 ANGPTL3 ANKEF1 ANKRD10 ANKRD27 ANKS6 ANXA3 ANXA5 APAF1 APBB1 APLP2 APOA1 APOH AQP1 AQP4 ARHGAP10 ARHGAP45 ARHGEF17 ARNT ARPC4 ART1 ASMT ATP2A2 ATR ATRAID ATRN AXIN1 BAG5 BAIAP2 BCL11B BCL2 BDKRB2 BEND3 BEST1 BLK BLOC1S3 BLVRA BMF BMP1 BMP15 BMP2 BMP4 BMP6 BMP7 BOK BORCS8 BPTF BRD4 BRMS1 BSG BTBD10 C1QL2 C1QTNF9 C2 C8A C8B CACNA2D1 CACNG3 CALU CAPN2 CASP3 CAST CAT CBL CCDC86 CCK CCKAR CCKBR CCN1 CCNK CCR4 CD109 CD209 CD22 CD3E CD8A CD9 CDC25C CDC37 CDH6 CDK8 CEBPG CENPF CERK CERS2 CFH CGA CH25H CHPT1 CHRNA1 CHRNA7 CIAPIN1 CIDEC CISD2 CKB CLDN1 CLDN11 CLDN18 CLDND1 CLEC3B CLEC4F CLIC4 CMKLR1 CNPY3 COA1 COA8 COL1A1 COL4A5 COPB1 COPS5 CORO2B CPEB1 CRABP2 CREB3 CRH CRLF1 CROT CRY2 CSNK1G1 CSRNP1 CSTA CTNNA2 CTNNB1 CTSB CTSH CTSL CYGB CYP11A1 CYP11B1 CYP17A1 CYP26B1 CYP3A4 CYP4V2 DBH DCAF12 DCTN1 DDX1 DDX11 DDX21 DDX39A DDX4 DDX5 DET1 DHH DHX15 DHX30 DKK3 DLL1 DMBT1 DMRT1 DNAH10 DNAJA1 DNAJA3 DNAJC28 DNAL4 DNM1L DNM2 DRD5 DYSF E2F4 EARS2 EBI3 ECHS1 EDN2 EFNA1 EFNA2 EFNA3 EFNA4 EGF EGFR EGR1 EGR4 ELAVL1 ELL2 ENO1 ENO2 ENO3 EPHA4 EPHB3 EPYC ERICH1 ERN1 ESR1 ESR2 ESRRA ESRRB ETFA ETHE1 ETS1 EVI5 EYA4 F3 FABP7 FAM120B FAR1 FAR2 FBLN7 FBP1 FBP2 FBXO32 FBXW7 FEN1 FETUB FFAR2 FGB FGF1 FGF2 FGF20 FGF23 FGF5 FGF7 FGFBP1 FGFBP2 FGFR1 FGFR2 FGFR3 FGG FKBP4 FKBP8 FLI1 FLT1 FLT3 FNDC3B FNDC4 FNDC5 FOS FOXA2 FOXL2 FOXM1 FOXN1 FOXO1 FOXO3 FOXO3B FOXO4 FRS3 FSHB FSHR FST FSTL3 FUT4 FUT9 FYN FZR1 GAD1 GAL GAREM1 GATA2 GATA4 GDF11 GDF9 GHR GHRH GHRHR GHSR GIMAP4 GLRX GLRX2 GLRX5 GLUL GNE GNPTAB GNRH2 GNRHR GOLT1B GORASP1 GOSR1 GOT2 GPHA2 GPHB5 GPR151 GPR55 GPR85 GPX4 GRAMD4 GRAP GRIA4 GRIK4 GRIN2A GRIN2D GRIN3B GRM3 GRWD1 GSTCD GTF3A GUCY1A2 GYS2 H2AC1 HAMP HCRT HCST HDAC1 HDAC6 HERC6 HES1 HGF HIF1A HIPK1 HIPK2 HIPK3 HIVEP3 HNRNPU HRG HSD11B1 HSD17B1 HSD17B3 HSD3B2 HSD3B7 HSF2BP HSPA8 ID4 IFI27 IFRD1 IGF1 IGF1R IGF2 IGF2BP1 IGF2BP2 IGF2BP3 IGF2R IGFBP1 IGFBP2 IGFBP3 IGFBP4 IGFBP5 IGFBP6 IGFBP7 IGFLR1 IGSF11 IHH IL17F IL17RE IL6ST INHBA INHBB INO80B INS IPO4 IRF4 IRGC IRS2 ISL1 ITGA10 ITGA6 ITM2C ITPA ITPK1 ITPR1 ITPR2 ITPR3 ITSN2 JADE1 JAK1 JAK2 JUN KANK4 KCNQ1 KERA KIF13B KIF20A KISS1R KLC1 KLF9 KPNA1 LAMP1 LAMP2 LARS2 LBH LCK LENG1 LENG8 LENG9 LEP LEPR LGALS8 LHB LHCGR LHX3 LHX4 LHX9 LIMK1 LITAF LPAR2 LPAR5 LRBA LRFN1 LRFN5 LRIG1 LRP8 LRRC19 LUM LY75 LYG1 MAL2 MALT1 MAP1LC3B MAP2K2 MAPKAPK3 MARCHF8 MARCKS MAVS MCAT MCM6 MCOLN1 MDK MEF2A MEF2B MEF2C MEF2D MFF MGAT5B MGST3 MICAL3 MIEF1 MLH1 MLKL MMP16 MNT MORN2 MRC1 MSX1 MTCL3 MTFR2 MTMR9 MTOR MTPN MTTP MX1 MYB MYBPC1 MYD88 MYF5 MYF6 MYO9B MYOD1 MYOF MYOG NAE1 NANOG NANOS2 NANOS3 NANS NAPEPLD NCEH1 NCF2 NCF4 NCK1 NCOA2 NDRG1 NEO1 NFIL3 NFKB1 NFKB2 NFKBIA NFKBID NLRC3 NLRP10 NLRP12 NME6 NOP53 NOTCH2 NPFFR2 NPM2 NPTX1 NPTXR NPY NPY2R NR0B1 NR3C1 NR4A3 NR5A2 NRDC NRROS NSD2 NUMBL OSBP OSBPL1A OSGIN2 OTOP1 OTX1 P2RY2 P2RY6 P4HTM PABPN1 PAH PAK1 PALB2 PAX3 PAX4 PAX7 PC PCNA PDCD10 PDCD1LG2 PDCD2 PDCD4 PDCD6 PDE4A PDE4B PDE7A PDE7B PDGFA PDIA2 PDILT PEA15 PER2 PEX11A PEX11B PFKFB1 PGLYRP1 PHKA1 PIAS4 PIK3C3 PIK3CG PIM3 PIP5K1C PITX1 PIWIL1 PKLR PLA2G6 PLEK PLGRKT PLK1 PLOD1 PLOD2 PLPP6 PLSCR1 PMCH POMP POU1F1 PPARA PPARG PPARGC1A PPP2R2B PPP2R3A PRDX1 PRELID1 PRF1 PRKCB PRKD3 PRKDC PRL PRMT6 PROP1 PRSS16 PSMA7 PSMB1 PSMC1 PSMC3 PSMD12 PSMD6 PSME1 PSTPIP1 PTBP1 PTGDS PTGR2 PTK2B PTN PTPN21 PTX3 PYCARD QRFPR RAB13 RAB18 RAB4A RAB7A RABGAP1 RAF1 RALGAPA1 RALGAPA2 RANBP10 RARB RARG RBP1 RBP4 RC3H2 RET RFESD RFXANK RGMA RGS2 RGS21 RGS4 RGS5 RGS8 RHOU RNF26 ROCK2 RPIA RPN1 RPS3A RUNX3 RXRG RYR3 S100A1 S100A11 S100A6 S100B SAMSN1 SARM1 SART1 SBNO2 SCAMP2 SCARF1 SDC2 SEC61A1 SEC61B SEMA3F SENP8 SEPTIN4 SERPINA1 SERPINB6 SFRP2 SGK1 SGK3 SH2D3C SH3GLB1 SIGLEC10 SIGLEC5 SIK3 SIN3A SIRT2 SLC22A17 SLC39A8 SLC7A5 SLC7A9 SLCO3A1 SMAD1 SMAD7 SMOX SMURF2 SNAP23 SNAP91 SNX17 SOCS1 SOCS2 SOD1 SOD2 SOD3 SOWAHC SOX17 SOX3 SOX4 SOX5 SOX8 SP3 SPARC SPHK2 SPSB1 SPSB4 SRFBP1 SRPK2 SSR1 SSR2 SSR3 SSR4 ST14 ST8SIA2 STAR STAT1 STAT3 STK25 STX17 SULF1 SUPV3L1 SYT1 SYT2 SYT9 TAB2 TACR1 TAFA1 TAFA4 TAFA5 TAGLN TAGLN2 TBX1 TBX19 TEAD1 TEC TENT5A TET2 TF TFAP2A TFRC TGFB1 TGFB1I1 TGFBR1 TGFBRAP1 THBS1 THPO TIAM2 TLL1 TLR2 TLR3 TM9SF1 TMEM184C TNFAIP2 TNFRSF11B TNFRSF19 TNFRSF6B TNFSF10 TNIK TNIP2 TNNC1 TNNC2 TNNT1 TNNT3 TOPORS TRAM1 TRIM16 TRIM2 TRIM21 TRIM24 TRIM35 TRIM46 TRIM55 TRIM67 TSC1 TSC2 TSHB TSHR TSPAN3 TSPAN4 TSPAN9 TUBB4B TXNDC5 TXNIP TYMP UBA2 UBAP1 UBE2D2 UBE2O UBE2R2 UBE4A UCHL1 UCN3 UNC119 UNC13B UQCR11 UQCRC1 USF2 USP15 USP18 UTS2R VAV1 VCAM1 VEGFA VIPR1 VLDLR VPS37A VTN VWA5A VWA7 VWF WASHC1 WDR26 WWP1 XPA YARS1 ZC3H12A ZFAT ZFC3H1 ZFYVE1 ZNF395 ZNF91 ZP2 ZP3
